Paper: PMC3287498
Gene lists read by software from the paper's tables and supplementary files (Rummagene). Names were converted to human gene symbols, whatever the organism studied; row order is not kept.

Column: 1471-2164-12-S5-S2.nxml--Gene_name
Caption: The details for these 2 + **7**  SNVs with |ΔDS |>0.04 in Q1, Q2 and disease liabilityHIF3AKDRVLDLRSIRT1LPLVNN3PRKCAPIK3C3PIK3C2BPTK2BBCL2L11
Genes (10): PIK3C2B, HIF3A, SIRT1, PIK3C3, KDR, PTK2B, VLDLR, PRKCA, LPL, BCL2L11
